Gene lists read by software from the paper's tables and supplementary files (Rummagene). Names were converted to human gene symbols, whatever the organism studied; row order is not kept.

Genes (17): SLC34A2, CD163, CD36, CCL18, NRP1, CD8A, AAK1, AKT2, ACTN1, MUC1, THBD, ITGAM, MCAM, CD83, GNLY, CD19, ACTL6A
Column: JCMM-25-7001-s008.csv--Unnamed_0; JCMM-25-7001-s003.csv--Unnamed_0
Caption: Table S6  Click here for additional data file

Genes (1838): RHOC, SUDS3, SLC6A14, DCDC1, FAM3C, PNPLA2, PPIA, ANKRD36C, TMBIM1, DHX32, CGN, TPI1, KIF27, KRT15, STK17B, ZC3H13, MYL6, PTGFR, PRELID1, COTL1, RB1CC1, ELF3, ADRB2, CABCOCO1, RPS16, PRSS8, PRDX5, BSCL2, DMAC1, ICE2, RPS26, PKIG, DNASE1L1, ARRDC2, TIMM8B, CDC16, LAD1, HPCAL1, SEC62, CFAP20, PPP1R14C, RNF24, DCDC2B, CD74, NUCLEOLIN, DNAH7, ITPKC, MGMT, LPGAT1, SECTM1, BAIAP3, MBTPS1, B9D2, HMGA1, DNAI7, PTP4A1, SPAG17, CCDC33, OAS1, CLU, CFAP107, RRBP1, SSBP4, SRI, EIF6, IGFBP7, HYDIN, DYNLRB2, TP53BP1, OVCA2, SULT1A1, PROM1, ICAM1, RUVBL1, SRF, TBC1D8, COL21A1, NCALD, GNA15, PLAUR, SH3GLB1, HMGB1, TEKT2, GABRP, CFAP90, ALOX15, IFT122, CFL1, FAM3B, LRRC10B, AUTS2, LRTOMT, PABPN1, MDH1B, ECT2L, EMC2, NEBL, MAGIX, STIM2, FAM13A, MYD88, BCL10, PATL2, CDC42EP5, VPS13C, KRT19, KCNRG, DRC9, RBMS1, AQR, TMEM212, GLG1, USP22, RGCC, TMF1, HOATZ, NBL1, EVL, PLEKHA5, KPNA5, FBXO36, MORN1, HLA-DRA, VWA3B, HEBP2, RARG, MUC20, RPS15, TMEM190, SERPINI2, NSUN7, NFX1, ECPAS, GAPVD1, IFTAP, SERPING1, CFAP46, PTPRT, DRC1, FKBP4, VWA3A, KRT23, CEACAM5, TMEM106C, IFT22, SAT1, DUSP5, NDRG1, TMEM123, AVPI1, MPZL2, CFAP210, ERRFI1, PICALM, ZNF609, C11orf97, MTSS2, ARPC5L, DCAF7, TRIM13, EIF2AK1, RPS27, OGFR, LRRFIP2, MAX, PFDN5, WNT9A, CFAP44, SEC61B, SLC25A6, GADD45B, GJB3, CNDP2, ZC2HC1A, MICAL3, DNAL1, TMA7, IL5RA, SERPINB4, ENAH, DDX46, CCDC57, REC8, CCDC66, ITPRIPL2, AKAP9, CCDC88C, RPS27L, DNAAF11, LRP11, STX3, ARF6, PIBF1, FMO5, RORC, AKAP14, RPL23A, CBX5, TUBB4B, ANXA1, SCGB1A1, ODF2L, SH2D3A, SPAG6, CCDC170, IFT81, PSD3, ENDOG, CD99, RPL19, INSIG1, PPDPF, S100A6, PTPRN2, CERKL, KRT5, RHOG, MNS1, CKAP4, MT-ND5, LGALS7, SNRPN, GALNT3, PNMA1, PRSS23, PFN1, CCDC78, TNFAIP2, RAP1B, GIPR, PDLIM2, H2BC12, EFCAB12, PTGES, LRRIQ1, MT-CO1, CFAP263, LRIG1, MORN2, HLA-DPB1, H2AZ1, SHROOM3, AQP5, CD47, STOML3, HSPB1, PPP1R42, SAMD9, NABP1, MT-CO3, PHC1, ROPN1L, STXBP2, TP73, CD151, FABP5, ANTKMT, SPINT1, DNAH11, LIF, DPY30, KLF4, SAA1, CARS1, NFIC, MUC5AC, RGS22, CLXN, HLA-DMA, VMP1, VPS35, ZFP36, PTPRF, TPT1, TEX26, FXYD1, CFAP53, HDAC7, DNAH5, TCEAL3, FHL2, RPS5, STEAP3, TMEM54, WDR49, DNALI1, SF3B2, RNF39, LGALS7B, RSPH14, EPHA2, CCDC81, KMT2C, ESPN, CKB, TUSC3, CFAP144, CLDN4, GSTA1, NPIPA1, RPL12, TRMT10A, TNS4, MSH3, ARL13B, CAT, ADIRF, UQCRH, HLA-DQB1, RPGRIP1L, RIBC2, EP400, ANXA3, HLA-F, TTC21B, SMAGP, STMND1, IL18, CHCHD6, PODXL, DPCD, ABRACL, IFITM3, RPLP1, ZBTB20, CDKN2B, ANKRD54, FBXO15, NEK5, CCP110, KDM6B, ATF3, HLA-DQA2, DALRD3, AZIN1, PLK2, RPLP2, TMED2, ELOVL1, DGKH, TIMP2, MUC5B, FAM174A, FUT3, IFIT3, ZNF474, RPS12, CFAP119, RND3, MYC, CACNG6, DDX21, CX3CL1, MAP3K19, HDAC9, CCT5, FOS, NIPBL, B3GNT5, AHSA1, DDX3Y, PEBP1, TMEM165, LRRC71, HMGB3, ITGB8, RBPMS, LAG3, IQSEC1, NUDC, HIPK1, FRMPD2, PARVA, MALL, ATXN2, REV3L, FDX1, STRBP, CD63, SCNN1A, LRRC61, SPCS3, TPM4, PCED1A, RPS4X, STOX1, MT-ND3, CCDC146, IQCK, APOBEC3A, CWF19L2, CYP4B1, GBP1, MED15, GNA14, TM4SF1, ARL5B, DYNLT5, LRRC8A, DNAI4, MRPS12, ATRAID, TOGARAM2, F2RL1, SMS, RACK1, MUC1, FAM120AOS, NCOA7, AKNA, MECP2, MAPK15, KCNK1, C19orf33, RPL27, HES1, RPS15A, IFT172, ST13, CFAP276, TRA2B, ALPL, RBM43, MXD1, TTC29, SMARCA5, NWD1, MGST3, LSR, APH1B, TSC22D3, AP3S1, MACC1, UBXN11, ALDOA, RPL3, RUVBL2, IFRD1, RPL7, SPEF1, IRF7, FBXW9, KYNU, CHD4, PLP2, TUBA1C, TOP1, MCUB, CCDC187, SOX4, KIF6, SDHD, ALDH3B1, CASC3, DYNC2LI1, OMG, TRIM2, MESP1, SPATA24, SCAMP4, TRAM1, HSP90AB1, ORAI2, GPR87, UBB, SPMIP6, NIBAN2, GAPDH, EPHX1, RHOBTB3, SNRNP200, KRT16, DNAJA4, NPM1, RAB5A, GCC2, EFHB, KIF9, UPP1, POLD4, PDE4DIP, BCLAF1, VMO1, IFITM2, BAIAP2L1, IQUB, USP2, BTG1, DNAJB13, KIF21A, PIK3R3, SELENBP1, C7orf57, MT1F, RPL32, PAWR, CELSR1, SLC13A3, CCDC180, RAN, FTSJ1, OXTR, MYOF, GRAMD1C, MZF1, CHST9, KLHDC7B, SPACA9, COQ4, TSPAN14, FABP6, GPC1, C20orf96, CLDN23, FGGY, RPL29, GLRX, RPL28, MYO5C, LZTFL1, NIN, SPRR3, CRYM, DNAAF6, TJP3, SLC5A3, IFIT1, CSRNP1, NDFIP1, RPS2, FTO, DRAM2, PLD3, KIAA2012, TTC12, EPPIN, FLNA, SLC38A2, RPS6KA3, SERPINB5, TM2D2, IFT56, PAQR4, EIF4G3, MYDGF, SAXO2, SCARB2, UBE2D3, ANKFN1, GJB4, ATP6V0E1, SDC1, ULK4, CCNO, MYL12B, CEP83, CAMK1D, LCOR, CROCC, RHOD, PFDN6, JADE1, ANKRD18B, RPL24, SDCBP2, PHLDA1, RAB10, KIF19, ADM, PTGES3, DNAAF8, LRRC46, NEK1, GALNT5, PRRC2B, FAM227A, ALKBH5, BRWD1, BHLHE40, CFAP184, FANCF, PLA1A, EFHD2, DENND2C, BIK, FLACC1, CDKN1A, AGBL2, ST3GAL6, AMD1, ATP5F1D, NME2, IDO1, UPK1B, RPLP0, WDPCP, SEC61G, MRPS33, S100P, SNX29, VPS37B, PLCH1, FUT6, SPINT2, CRIP1, UFC1, CTXN1, GUK1, CLIC5, PSMA7, MPHOSPH8, SLC22A4, MAP9, C3orf52, S100A16, PHTF1, SLC25A1, DHRS7B, SQSTM1, DZIP3, CAPN2, OXSR1, TIPE1, GABARAPL1, COIL, DDIT3, SPAG1, GADD45A, FOSL2, BDH1, HDLBP, CLTB, WDR19, C6orf118, KCNE1, CTNND1, MGAT1, RPL35, SAXO4, PIGX, GADD45GIP1, DEFB1, PIERCE1, CCN1, CLIC3, EIF3H, CAPS2, SLAIN2, DRAP1, RPS13, SLC25A25, HSD11B1L, SLC25A29, HMGN5, MT-CO2, SIVA1, MPC2, DYNC2H1, CEBPB, ARF4, SLFN13, ACTR3, CCT2, IQCE, FSTL3, PIM1, DYNC2I1, KRT4, TTLL10, RPL18A, SLC25A5, EFHC2, C21orf58, NME9, CALML4, UBA52, DPH3, CEP290, CDH26, ECE1, CIRBP, PROS1, MAPK13, CTSC, CILK1, ARPC2, CFAP36, APOBEC4, TTLL5, GLTP, KLHL6, POR, TFF3, CSRP1, ZBBX, CFAP61, MTSS1, DIAPH1, CHMP1B, MLF1, MRLN, TAX1BP1, RSPH10B, SPATA17, HSBP1L1, KRT17, CXCL16, EEF1B2, MBD2, SCGB3A1, NUDT4, N4BP2L2, CCDC30, SH3BGRL3, KRT6B, TMEM92, NASP, SBDS, MLXIP, SYNE2, NAA40, DENND6B, ABCA13, KIF3B, RXRA, PFN2, TTC3, GNAI3, MSI2, MGLL, LRRC73, LY6D, DNAL4, SPATA18, DUSP22, SRPX2, MYL9, CFAP54, PACRG, MRTFB, VAMP5, WDR13, ODAD1, WDR90, SMYD2, KLF2, CYB561, RIOK3, GSN, ATP6V0C, INTU, CD99L2, NAP1L1, MAFF, POLR2I, TRAPPC12, MANF, TEKT4, C11orf16, SFXN3, KMT2A, RAB25, MORN5, NAMPT, CAPS, TYROBP, UBC, FAM111A, NME7, RBM41, GOLGB1, CNOT12, TSGA10, DDX1, GPT2, PKP3, APOC1, IFT27, EMP3, SAA2, SMIM19, GON7, CLEC2B, DRC2, TMEM63A, TRIP6, CFAP298, YBX1, SMIM22, TGM2, RPL35A, TMEM154, RBL2, SPNS2, DNAH6, LURAP1L, LRRC59, GLUD1, GSTP1, CXCL1, FAM221A, PET100, GDE1, ZNF606, IFT38, PMAIP1, TICAM1, RHOA, DRC3, TUBGCP2, NPIPB15, NPHP1, ABHD2, AUP1, IL20RA, TAP1, HNRNPA2B1, SLC25A36, ZNF440, BAG1, XBP1, PRPF6, TSPAN3, CYB5D1, HSPH1, EMB, MDM4, TIMP4, H3-3B, ARHGAP39, HMGN3, DRC10, TLE1, RPS27A, NIPSNAP2, MAFB, SEMA3C, DZANK1, LDLRAD1, TSPAN19, LY6E, KDELR2, C1orf87, RPS6, ENPP5, DYNC2I2, OSCP1, FOSB, WDR93, RAB11FIP1, MDK, RPS29, EIF3A, MTCH1, MYCBPAP, MAFK, CFAP47, WFDC6, DYDC2, MAN1A2, CIMIP6, TPM3, IFT54, DIXDC1, SLC2A1, CFAP126, MAPRE3, BCAS3, PLCD3, STX16, TCIM, TSPAN6, CIMIP2B, UBE2J1, PHF11, CCDC74B, ABITRAM, CFAP300, DNAI2, HNRNPA1, NSMCE1, MAGED2, OASL, TMEM245, DNAH10, TSPO, KATNIP, WBP1, CFAP97, MYO5B, NME5, CTSB, LRRC49, HSP90AA1, SLC3A2, CYB561A3, FAM81B, A4GALT, CREB3L1, WDR54, EFCAB6, TTBK2, RABL2B, ZFAND5, ZNF688, MYEOV, CD164L2, SPATA6, RPS28, LRRC34, ARMC2, CETN2, ID1, LPCAT4, DNAI1, BZW1, LYPD2, RPS21, RBM20, LBH, ETHE1, MIDN, MAP7, EFHC1, FBXO32, INSR, UBAC1, NDUFB1, CCDC181, SMPD3, TCTN2, KLF5, CD46, CLCF1, ABHD10, ATP5IF1, H1-0, HNRNPDL, TMEM131, CD9, GIGYF2, ANK3, DRC7, PTPN2, ARF5, NQO1, CLCN3, BMAL2, PPL, ACSS1, S100A14, NT5DC1, MDFI, FAM229B, BTG3, MUC13, HS3ST1, WARS1, CFAP65, IRX2, SERPINB13, ARF1, PRSS12, SRD5A3, IER2, WDTC1, KRT80, PLS3, TNFRSF21, RASEF, ANKRD65, RRAD, MGST1, EID1, RBMS2, PEA15, TES, SERPINB3, ERCC1, CCDC40, UCHL3, ALDH1L1, SNTN, ZFP36L2, PGD, HIPK2, ANXA11, LRBA, MRPS6, MT-ND4L, OSBPL6, XAB2, CAV2, TXLNB, EFNA1, MSMB, PRKAR2A, SERPINB8, DNAH1, MRNIP, SPAG16, C1orf116, TTC16, EXOSC10, MRPS31, ICA1L, HSPA8, FGFBP1, ADGB, PLEKHG7, PLAAT4, PSENEN, GFPT1, EEF1A1, IFT43, ADGRF1, ANKRD37, ZNHIT2, PRR7, SPATS2L, SCAF11, TNFRSF1A, CHMP4B, CPLANE1, SIX1, DLEC1, FAM216B, SLC16A3, GPRC5A, ARMH1, COX7A2, KLK10, CFAP74, SOCS3, F3, LGALS3, IER3, YBX3, ARL3, PABPC1, WEE1, DRC12, NAT1, RIBC1, CATIP, ENO1, PSIP1, AK7, NAA20, C12orf75, SLC35D4, SAXO6, DMD, MMP7, ODAD3, RPL10, BPIFB1, DUSP18, ID3, IPO11, MNT, PBRM1, CLDND1, EMP1, CFAP43, CFAP70, C10orf67, TMEM107, TMPRSS4, PDP1, RPS3, CFL2, ZNF185, YWHAZ, PNISR, NDUFA3, TPR, ATP8B1, NECTIN2, MPHOSPH10, LAMTOR5, AGR2, SYTL3, VEZF1, RNF7, CALR, POU2AF1, CDHR4, C16orf89, FILIP1, ERICH1, TJP1, TTC9, LPIN1, NEK11, DNAAF1, MAP1A, CNN2, FYB2, B3GNT3, CALM1, FGF14, RALA, DNPH1, DEGS2, BTF3, PCM1, VSTM2L, IFT25, TMEM167A, GPX2, KIAA0319L, CBLC, C10orf95, FTH1, DRC11, ZC2HC1C, DNAH12, FEM1C, CCDC191, NTS, C1QC, CEP126, CCDC24, SLC7A2, ERN2, EPS8L1, MISP, SOX2, CFAP157, PLA2G10, BBLN, DUSP6, TIMP1, ABLIM3, TUBA1A, CERS4, TRIM16, CIMAP1B, METTL27, RPS23, SEC63, TMEM67, PIM3, FOXJ1, RPS7, BRD3OS, SPTLC2, FHAD1, H1-2, CLDN1, RSPH4A, DYNLL1, JUND, TMEM254, WFDC2, DRC4, DYNLT4, CEP170, DZIP1L, CARHSP1, BPTF, BTG2, RPRD2, HLA-DQA1, CFAP251, COX5A, ST14, CCNL1, MAGED1, RSAD2, RHOF, TPPP3, NFE2L2, SPEF2, ZNF638, SPPL2B, GNB2, APPL2, CYP2S1, CCDC13, ARMH4, CFAP141, TMEM178A, LRRC43, MORN3, CCDC39, NDUFAF3, ITGA6, CD55, UCP2, IFT57, GPCPD1, CFAP299, RPS24, PPP1R15A, SPATA4, TCEA2, BUD23, LGALS9, RPSA, SERPINB2, FAM184A, ANXA2, DSE, SULT2B1, CFAP100, GALNT12, SMIM14, CLDN3, TMC4, OCEL1, SDCCAG8, SPA17, TXN, PLAC8, IRX3, CCDC69, RPL13, LRRC23, BASP1, ATP6V1G1, KIF2A, RPL11, SLC4A11, IK, NFKBIA, IFIT2, CSTPP1, UBE2B, NUCB2, MAL2, SLC23A1, RPL17, NDUFA2, KCTD12, C12orf57, RCAN3, TAX1BP3, CFAP95, ANKRD42, LKAAEAR1, CLMN, SON, TOGARAM1, LRWD1, BTBD9, MYADM, PLAAT2, CNTD1, ACTB, RAB1A, KDM5A, CNTRL, MT-ND2, CC2D2A, H2AC6, UBL3, CFAP52, DNAAF4, RPA3, CFAP73, TUBA4B, ARID1B, CTSS, KREMEN1, GPI, NAPRT, CEBPZOS, GIPC1, MYL12A, RSBN1L, FLNB, VSIG2, NFKBIZ, ARHGEF28, CCDC190, KIAA1671, SECISBP2L, ARID5B, C5AR1, SLC27A2, ARMC3, DSG2, RPL22L1, CD59, TRIM7, ECRG4, S100A13, MAPK10, IFT80, TRIP13, GTF3C1, LAMB3, UBXN10, ENKUR, LITAF, EPSTI1, ABCC6, IARS2, DPM3, DNAH9, RABL6, CATSPERD, CERT1, CEACAM6, CTSL, MS4A8, GLIPR1, SH3BGRL, NAA38, CIMIP1, ITGA2, WNK1, CFAP161, OCLN, ERICH5, COXFA4L3, IFT74, CCDC17, ROCK1, SMARCA2, MAP3K8, BRI3, UBE2L6, BTBD3, KIF3A, RPL22, PRP4K, RPL18, TCTN1, GDF15, FAU, EIF5B, SAA2-SAA4, NBPF1, KDM1B, RIPOR2, RPL34, PPIL6, MAP7D1, CFAP91, LRRIQ3, RPL30, CFAP58, SH3GL1, BPIFA1, SPTSSB, RPL5, ABCA5, DNAI3, PRDM1, RIGI, RPS14, HAGHL, SEC11C, SANBR, ELK3, RPL41, CROCC2, JHY, SOX9, ZNF106, TMPRSS11D, STK33, AGR3, RPL37A, FUZ, HMOX1, ENKD1, RAC1, ZDHHC1, B4GALT5, TTLL9, EDN1, IGFBP5, BBOF1, HES4, TMSB4X, IFI44L, FUT2, PRSS22, RP1, PLTP, AK1, SCPEP1, DNAAF3, LUC7L3, CDHR3, RNF149, PTMS, RALGAPA2, EHF, DUOX2, DRC8, TUFT1, ACTG1, LRATD1, RPL7A, RPL15, LIPH, ERICH3, WASHC2A, CXCL6, BST2, OXR1, UBXN4, CCN2, SOD1, SYAP1, SERPINF1, DDX24, C2CD2L, AKR1C3, MAN1B1, NEDD9, WDR35, GRAMD2B, VCF2, SLC25A3, CIRSR, TLNRD1, MYB, TNFRSF12A, TFPI2, RHEB, KLF6, PPP1R13L, ATP6V0B, ANAPC5, AQP3, TM7SF2, PPP2CA, TMEM14B, CEP350, CRACDL, HBEGF, TGIF1, SELENOK, TRIM56, RNASE1, CYRIB, RPL14, PGAM1, C22orf39, RTF1, IQANK1, RDH10, CLIC6, RAB36, PLEKHS1, PPP1R14B, RPL39, EEF1D, S100A2, EPS8L2, CDK2AP2, PRR29, CFAP410, CCDC74A, IFT140, HAGH, GLIPR2, KLHDC9, RPS19, UBE2D2, HSPBP1, FDXR, CD44, CSPP1, DNAJC10, MET, SFN, NBEA, CMTM7, IRS2, ABI2, SPAG8, GSTA2, MAP1LC3B, PERP, ZMYND12, MT-ND1, RBM3, RAD9A, RHPN1, NAA50, KRT6A, KRT7, ETS2, CDCP1, SPHK1, KRT8, GCLC, KTN1, MT-ATP8, CEBPD, CFAP69, METRNL, ZNF487, AARS1, PRKAR1A, UNC119B, NGRN, SPCS1, FRMD4B, NFIX, FCGRT, TRIM29, BEST4, AK9, ANKRD26, TMEM231, PDLIM5, MICOS13, PPP1R16A, FOCAD, CIBAR2, ZFHX3, DEMA1, RABL2A, LRP10, ANKUB1, DKK1, TXNDC17, NLRP1, HLA-DPA1, SMARCA4, CDH1, MRPL40, TMT1A, SAMHD1, IFT88, PHLDA2, ODAD4, MAP6, EIF1, JPT2, COX20, TMSB10, FANK1, SIRAL2, WDR38, CLCA4, ADH1C, TRIB1, ANKLE2, EGR1, AGPAT2, PPIB, SYNE1, CSTA, SNRPD2, NFIA, LARP1, EVI5, DNAH2, LDLR, SORD, LRRC74B, CFAP77, FOXQ1, NUCKS1, TNRC6B, ZSWIM4, YWHAE, ALMS1, BBIP1, CFAP96, CLSTN1, P4HTM, ERGIC3, NOP10, TNNT3, ZNF664, PHLDA3, CIMAP3, PPIC, CAPSL, SMPD2, UVSSA, LRRC45, ACTN4, CFAP57, PLCB4, RFX2, TEX9, ODAD2, SMAP2, RPL36, LAMTOR1, KIAA0232, SGK1, RHPN2, MCL1, RPL36A, PKM, DENND2B, ARFGEF3, TUBB, SRGAP3, RPL9, SELENOW, DAW1, KLK11, NR4A1, B9D1, MCU, VDAC2, ATP2C2, PPOX, ZC3H6, HLA-DRB5, SLC22A23, ARHGAP18, IER5, ANKMY1, CEP97, FARP1, OCIAD2, HM13, KIF5B, ERLEC1, TTC21A, DMKN, CFAP221, CNN3, NAP1L4, LDHA, GBP2, LEKR1, CXCL17, AK8, CTNNAL1, CPD, DNAH3, CEACAM1, ANKRD66, TMEM232, GPR162, NACA, ATP1B3, CFAP45, RPL8, LYRM2, DDX17, TSC22D1, TACSTD2, GAS2L2, LMTK3, SPON2, TKT, DTHD1, ZKSCAN1, TEKT1, SERPINH1, LCA5, RAB5IF, SYF2, AKR1C2, TRIP11, RHOB, PIH1D2, CTNNBIP1, PSMB10, JUNB, MT3, RAP1A, OFD1, RSPH1, EPHX2, C1QB, MBOAT2, RPGR, RPS8, FCGBP, SLC20A1, CALM2, OST4, KATNAL2, PPP1CA, IGFBP2, FOSL1, CCDC125, HK2, LENG8, TINAGL1, PEAK1, LCA5L, TMEM50A, ENOSF1, SLC20A2, CHST6, TMC5, H1-10, LMNA, TNFAIP3, EFCAB10, ING5, GCNT3, PHIP, HACD4, KRT10, GLYR1, EPRS1, C3, ISG15, TENT5A, ABCF1, AMOTL2, FAM161A, DUSP1, TRAF4, MAP1B, CDS1, ADAM9, GET1, PCBP1, SERPINA1, GTF2I, MSLN, RFX3, RPL26, SCEL, PLAU, U2AF2, PTOV1, RRAGC, CES1, SERTAD1, TEKT3, DNAJC1, TRIP10, NENF, OSMR, VEGFA, RPS18, LAYN, TSTD1, MUC4, DRC5, HLA-DRB1, MTG2, TMEM43, MT-CYB, CLDN7, IL1RN, ADGRF4, LMO7, DAAM1, PHGDH, SSB, MYCBP, CDC14A, TSNAXIP1, TMOD3, MIA, S100A10, GNG5, WHAMM, PPP1R36, ISG20, SPATA33, ALDH1A3, FOLR1, DYNLT2B, WASL, JPT1, UTRN, NHLRC4, RSPH9, ZNF428, PPA1, PLSCR1, IFITM1, PIGR, NEK10, ALS2CL, MLEC, PPP4R3B, ZYX, TTC39C, C22orf15, ZBTB43, SQLE, SERINC2, WDR1, JUP, KRT13, OAS3, MOK, CORO1C, DCLRE1C, CXCL8, FAIM, APH1A, AREG, RPL6, GRIN3B, UBE2I, SERPINB1, CXCL2, TXNRD1, DIAPH2, JUN, VCL, ZMYND10, MYH9, H4C3, PPP2R2D, ZNF706, CIB1, IGFBP3, ATF7IP2, KRT18, POMP, DUSP10, RIIAD1, YWHAH, RAP2B, SLC4A4, CASZ1, LNPEP, VSIR, RPL37, PPP2R2A, LXN, PDLIM7, MRPL14, CES4A, CCL2, ASS1, HLA-DMB, UPF3A, MT-ND6, CRB3, KIFAP3, XAF1
Column: JCMM-25-7001-s007.docx-0-gene
Caption: canonical markers (Table S2) to match the ACE2‐positive cells to known cell types (Table **[Link]**)  Table S3  Click here for additional data file

Genes (19): MCAM, THBD, AAK1, CD19, ACTN1, MUC1, ACTL6A, CD4, AKT2, ITGAM, SLC34A2, GNLY, CD163, CCL18, CD8A, SDCBP, CD83, CD36, NRP1
Column: JCMM-25-7001-s001.csv--Unnamed_0
Caption: the expression of canonical airway epithelial and immune cell markers in SDCBP‐expressing cells (Table **S7**)  Table S7  Click here for additional data file

Genes (13): AAK1, GNLY, AKT2, CD36, ACTN1, CD19, CD8A, SLC34A2, CD163, NRP1, CCL18, ACTL6A, CD83
Column: JCMM-25-7001-s005.docx-0-gene
Caption: canonical markers (Table S2) to match the ACE2‐positive cells to known cell types (Table **[Link]**)  Table S2  Click here for additional data file

Genes (83): PSAP, IFI30, CAPG, HLA-DRB1, CCL3, ANKRD1, CCL18, GRN, IFNGR2, CCL2, C1QB, STXBP2, HLA-DRB5, APOC1, CD68, CALHM6, HLA-DQA1, SRGN, CD74, LAPTM5, VAT1, LIPA, ADA2, CYP27A1, HLA-DPA1, SDCBP, RNASET2, C1QC, GCH1, CD14, PLEK, LYZ, DDAH2, HCST, RESF1, BCL2A1, SERPINA1, IGF2R, LGALS1, TLN1, TYROBP, FABP4, FTL, GCA, BHLHE41, CCDC88A, MAFB, FCER1G, APOE, FCGRT, SERPING1, TXNIP, FTH1, CD52, CTSZ, CFD, CTSL, HLA-DQA2, CXCL10, LTA4H, GRB2, HEXB, TMSB4X, MS4A6A, TNFSF13B, C1orf162, MS4A7, C1QA, SOD2, HLA-DRA, LGMN, AIF1, GSTO1, VIM, PLD3, HLA-DQB1, HLA-DPB1, ACSL1, SPI1, CTSB, NAGK, ACP5, DSE
Column: JCMM-25-7001-s010.docx-0-substanceBXH
Caption: Table S4  Click here for additional data file

Paper: PMC8278084
